Paper: PMC3788862
Source: Rummagene, which extracts columns of genes from supplementary tables. Genes are given as human symbols even where the study used another organism, and not in the table's order.

Column: v1.xml-Table_1-Gene
Genes (19): BMP4, FGF8, FGFR1, FGFR2, FOXE1, GLI2, JAG2, MSX1, MSX2, NECTIN1, NECTIN2, NUDT6, PAX9, PTCH1, RYK, SATB2, SPRY2, TGFB3, TP63
